Paper: PMC11150401
Gene lists read by software from the paper's tables and supplementary files (Rummagene). Names were converted to human gene symbols, whatever the organism studied; row order is not kept.

Column: 41598_2024_63588_MOESM5_ESM.xlsx-Sheet1-hgnc_symbol
Genes (15): CCL17 CCR7 CXCL10 CXCL9 IDO1 IL1B KDM6B MRC1 MT-CO2 PPARG RELA RELB SOCS3 TGM2 TNF

Column: 41598_2024_63588_MOESM6_ESM.xlsx-Sheet1-Unnamed_0
Genes (13): CCL17 CCR7 CXCL10 CXCL9 IDO1 IL1B KDM6B PPARG RELA RELB SOCS3 TGM2 TNF

Column: 41598_2024_63588_MOESM7_ESM.xlsx-Sheet1-hgnc_symbol
Genes (307): ABCB11 ABL2 ACOD1 ADD2 AFAP1 AFG2A AGPAT4 AIM2 ALDH1A2 AMD1 ANAPC5 ANPEP APOBEC3A APOBEC3B APOL2 ARAP3 ARHGAP12 ARHGAP32 ARHGAP35 ARK2N ASF1A ASF1B B2M BMI1 C1orf198 CAV1 CCDC25 CCL1 CCL13 CCL16 CCL17 CCL18 CCL19 CCL2 CCL20 CCL22 CCL24 CCL3 CCL3L1 CCL4 CCL5 CCL7 CCR2 CCR7 CD14 CD163 CD209 CD22 CD274 CD36 CD38 CD40 CD40LG CD55 CD59 CD80 CDK14 CFL2 CIB1 CIP2A CLEC16A CLEC7A CLN8 CLNS1A CMPK2 CNN3 COG6 COX17 CPVL CRNKL1 CSF2 CSF3 CTTN CXCL1 CXCL10 CXCL11 CXCL16 CXCL2 CXCL3 CXCL8 CXCL9 CXCR1 CXCR2 CYP27B1 DBN1 DERL2 DHX37 DHX58 DOCK6 DUT DYRK4 E2F4 EGFL7 EIF1AD ELOA ENAH EPB41L3 FCGR1A FCGR2A FHL2 FN1 GABARAPL1 GBP1 GBP4 GLTP GNB1L GPALPP1 GPATCH4 GPC4 GRK2 GTF2H1 GTF2I HABP2 HAVCR2 HDAC3 HIF1AN HK2 HLA-DRB1 HMGA2 HMGCS1 HMOX1 HSPA1L IDO1 IFI44L IFIT1 IFIT2 IFIT3 IFIT5 IFNA2 IGFBP3 IL10 IL15 IL1A IL1B IL1RN IL6 INHBA INPP5B INTS12 IRF4 IRF5 ISG15 ISG20 ITGA6 ITGB3 KIF2C KIF4A KIFC1 KMO KNTC1 KRT3 LARP4 LAT LPL LTV1 MARCO MCM2 MCM3 MCM6 MCM7 MED28 METTL2B MGLL MGMT MIER1 MINK1 MKNK1 MMAA MON1B MPLKIP MRAS MRC1 MRPL52 MSL1 MT-CO1 MT-CO2 MT2A MTF2 MTMR12 MXRA7 NCAPG2 NCAPH2 NCF1 NCOR1 NCOR2 NFKBIB NFYA NIBAN2 NINJ1 NSD3 NT5E NVL OASL OGFOD3 OLR1 OSBPL3 OSBPL5 PARVB PBK PCBD2 PCNA PDCD4 PFKFB3 PHF10 PHF2 PIAS1 PIN4 PINLYP PIP5K1C PKLR PLAU PLSCR1 PM20D2 POLD2 PPARG PPHLN1 PRCP PRKCH PSIP1 PTGS2 R3HDM4 RAB6D RABL2B RBBP4 RELA RELB RFC1 RIGI RILPL2 RIMOC1 RNASEH2B RNASEH2C RNF149 RRAD RREB1 RRP15 RSAD2 S100A8 SATB1 SCAMP1 SDF4 SDS SEC14L2 SELENON SERPINB2 SERPINE2 SERPING1 SFSWAP SLAMF8 SLC15A3 SLC29A3 SLC30A3 SLC31A1 SLC37A2 SLC38A2 SLC39A14 SLC7A7 SLC8A1 SLPI SMC4 SOCS1 SOCS3 SOD2 SPAST SPEN SPI1 SQSTM1 SS18 STMN1 STRBP TACC3 TAP1 TAX1BP3 TFPI2 TGFA TGM2 THBD TIMP1 TIPE3 TMBIM1 TMEM38B TMEM41B TMEM68 TMOD1 TNF TNFAIP2 TNFRSF1B UBTD1 UBTF UPP1 USP18 VEGFA VIM WAC WARS1 WASL WDR6 XIRP1 YES1 YIPF4 YJU2 ZCCHC2 ZDHHC24 ZNF148 ZNF512B ZNF830 ZWILCH

Column: 41598_2024_63588_MOESM8_ESM.xlsx-Sheet1-hgnc_symbol
Genes (214): ABL2 ACOD1 ADD2 AFAP1 AGPAT4 AIM2 ALDH1A2 ANAPC5 ANPEP APOBEC3A APOL2 ARHGAP12 ARHGAP32 ASF1B B2M C1orf198 CAV1 CCL1 CCL13 CCL17 CCL19 CCL2 CCL20 CCL22 CCL24 CCL7 CCR2 CCR7 CD14 CD163 CD209 CD22 CD274 CD36 CD38 CD40 CD55 CD59 CD80 CLEC16A CLN8 CLNS1A CMPK2 COX17 CPVL CRNKL1 CSF2 CSF3 CTTN CXCL1 CXCL10 CXCL11 CXCL2 CXCL3 CXCL8 CXCL9 CXCR2 CYP27B1 DBN1 DERL2 DHX58 DUT DYRK4 EGFL7 ELOA ENAH EPB41L3 FCGR1A FHL2 GABARAPL1 GBP1 GBP4 GLTP GPALPP1 GPATCH4 GPC4 GRK2 GTF2H1 HAVCR2 HDAC3 HIF1AN HK2 HMGCS1 HMOX1 IDO1 IFI44L IFIT1 IFIT2 IFIT3 IFIT5 IGFBP3 IL10 IL15 IL1A IL1B IL1RN IL6 INHBA IRF4 IRF5 ISG15 ISG20 ITGA6 ITGB3 KIFC1 KMO KNTC1 LAT LPL LTV1 MCM2 MCM3 MCM6 MCM7 MGLL MGMT MIER1 MINK1 MKNK1 MMAA MON1B MRAS MRPL52 MT-CO1 MT2A MTMR12 MXRA7 NCAPG2 NCAPH2 NCF1 NCOR2 NFKBIB NFYA NINJ1 NSD3 NVL OASL OGFOD3 OSBPL3 OSBPL5 PBK PCNA PDCD4 PFKFB3 PHF10 PHF2 PIAS1 PINLYP PLAU PLSCR1 PM20D2 POLD2 PPARG PRCP PRKCH PSIP1 PTGS2 R3HDM4 RELA RELB RIGI RILPL2 RNASEH2B RRAD RREB1 RRP15 RSAD2 SDF4 SDS SEC14L2 SELENON SERPINE2 SERPING1 SLC15A3 SLC31A1 SLC38A2 SLC7A7 SLC8A1 SLPI SOCS1 SOCS3 SPAST SPEN SPI1 SQSTM1 SS18 STMN1 STRBP TACC3 TAP1 TFPI2 TGFA TGM2 THBD TIMP1 TIPE3 TMEM38B TMOD1 TNF TNFAIP2 TNFRSF1B UBTF UPP1 USP18 VEGFA VIM WAC WARS1 WASL WDR6 XIRP1 YIPF4 ZCCHC2 ZNF512B

Column: 41598_2024_63588_MOESM9_ESM.xlsx-Sheet1-ensembl; 41598_2024_63588_MOESM9_ESM.xlsx-Sheet1-hgnc_symbol
Genes (37): CCL20 CCL24 CD163 CD40 CD59 CLEC7A CSF2 CXCL1 CXCL2 CXCL3 CXCL8 FCGR2A HK2 HMGA2 IL10 IL1A IL1B ITGB3 KIF2C KIFC1 LAT NCAPG2 NT5E PTGS2 S100A8 SERPINB2 SERPINE2 SLC39A14 SMC4 STMN1 TACC3 TFPI2 TMEM38B TNF TNFRSF1B UPP1 VIM
